Paper: PMC9540758
Source: Rummagene, which extracts columns of genes from supplementary tables. Genes are given as human symbols even where the study used another organism, and not in the table's order.

Column: MEC-31-3784-s001.docx-2-Genotype; MEC-31-3784-s001.docx-3-B_krasnovii_genotype
Caption: to the same species, they presented differences in colony morphotype and growth rates (Table **S1**)  Data S1  Click here for additional data file
Genes (6): C2, C3, DIO3, MAB21L3, FUT1, DIO2
